Paper: PMC12541589 (part 2 of 2)
Source: Rummagene, which extracts columns of genes from supplementary tables. Genes are given as human symbols even where the study used another organism, and not in the table's order.

Column: DataSheet1.xlsx-Table_S2-target; DataSheet2.xlsx-Table_S2-target
Genes (1006): A1CF A2M A2ML1 AANAT ABCA1 ABCB1 ABCB4 ABCB8 ABCG1 ABL1 ABO ABR ACACA ACCS ACE ACE2 ACHE ACP2 ACP3 ACR ACSL4 ACTA1 ACTA2 ACTL6A ADA ADAM17 ADAM8 ADAMTS13 ADGRL4 ADIPOQ ADM ADO ADRB2 ADRB3 AFP AGER AGL AGT AGTR1 AHDC1 AHI1 AHR AHSG AIFM1 AIP AKT1 AKT2 ALB ALOX5AP AMH AMOT AMT ANG ANGPT1 ANGPT2 ANGPTL3 ANGPTL4 ANGPTL7 ANGPTL8 ANK3 ANKRD12 ANTXR1 AOC3 APCS APLN APOA1 APOA4 APOA5 APOB APOE APOH APOM APP APRT AR ARC ARCN1 AREG ARG1 ARNT ASIC2 ASL ASS1 ASTL ATF3 ATF4 ATF6 ATG5 ATM ATP2B4 ATP5ME ATP6AP2 ATR AVP AXIN1 BACE1 BAD BAK1 BANP BAX BCL2 BDNF BECN1 BID BIRC3 BIRC5 BLM BMAL1 BMI1 BNIP3 BNIP3L BPI BRAF BSN BSX BTG3 C1GALT1 C1QTNF5 C1QTNF9B C1R C2 C3 C3orf18 C4B C4BPA C5 C9 CA1 CA2 CA3 CA4 CA9 CAD CAMK1D CAMK2B CAMK2G CAMP CAPS CARTPT CASP1 CASP3 CAT CAV1 CAVIN1 CAVIN2 CBL CBS CCL11 CCL18 CCL2 CCL20 CCL23 CCL24 CCL5 CCL8 CCND1 CCND2 CCR2 CCR5 CCS CD14 CD163 CD19 CD1D CD22 CD24 CD27 CD274 CD28 CD34 CD36 CD38 CD4 CD40 CD40LG CD44 CD59 CD63 CD68 CD69 CD74 CD81 CD99 CDA CDC20 CDK2 CDKL5 CDKN1C CDKN2A CDSN CEBPB CETP CFC1 CFD CFI CGA CHAT CHI3L1 CHRD CIC CLDN1 CLDN2 CLDN3 CLEC3B CLOCK CLTC CLU CMC2 CNNM2 CNP CNR1 COIL COL1A1 COL1A2 COL3A1 COL5A1 COL5A2 COL8A1 COMT COPA COPE CORT COX20 COX4I1 CP CPM CPS1 CRCP CREB1 CREBBP CRH CRHR2 CRP CRY1 CRY2 CS CSDC2 CST3 CTBS CTF1 CTLA4 CTNNB1 CTRL CTSA CTSB CTSK CUBN CUL5 CX3CL1 CX3CR1 CXCL1 CXCL10 CXCL12 CXCL2 CXCL5 CXCL6 CXCL8 CXCR4 CYBA CYBB CYP2D6 CYP2E1 CYSLTR1 CYSLTR2 DAD1 DAP DBH DBP DBT DCT DCTN1 DCX DCXR DDIT3 DGKB DMPK DNASE1L3 DOCK7 DPH3 DRD1 DRD5 DSCC1 DSE DST DUSP1 E2F1 E2F3 EBP ECD EDA EDN1 EDNRA EDNRB EEPD1 EFS EGF EGFR EGR1 EHMT1 EIF2AK2 EIF4A3 EIF4B ELAVL1 ELF2 ELMO3 EMD ENDOG ENHO ENO3 ENTPD1 EP300 EPAS1 EPO ERAP2 ERAS ERBB3 ERCC1 ERG ESAM ESD ESM1 ESR1 ETV4 F13A1 F2 F3 F7 FAAH FABP1 FABP3 FABP4 FADD FAM76B FAS FASLG FBN1 FBXO4 FCER1G FCGR3A FECH FER FERMT3 FES FEV FFAR4 FGB FGF2 FGF21 FGF23 FGFR3 FGR FIS1 FKRP FLNC FLRT2 FLT1 FMOD FMR1 FN1 FNDC5 FOS FOSB FOXO1 FOXO3 FOXP3 FPR1 FPR2 FPR3 FSTL1 FTH1 FTL FTO FURIN FYB1 GABBR1 GAL GALR1 GAN GAP43 GAPDH GAPDHS GAPVD1 GATA2 GATA3 GATA4 GATA6 GBE1 GC GCLC GDF15 GDNF GFAP GGH GHRH GHRHR GHRL GIP GJA1 GK GLA GLS GML GPI GPR4 GPT GPX1 GPX4 GRIN2B GRP GSDMD GSK3B GSS GZMB H2AX H2BC8 HAVCR1 HBA1 HBB HBD HCRT HDAC1 HDAC2 HDAC4 HDAC6 HDC HGF HGS HIF1A HIF3A HIRA HK1 HK2 HLA-DQB1 HLA-DRB1 HMGA2 HMGB1 HMOX1 HNRNPA2B1 HP HPD HPR HPSE2 HR HRC HRG HSP90AA1 HSPA5 HTN1 HTN3 HTR2A HTT HYAL1 HYCC1 IAPP ICAM1 ID4 IDS IER2 IFNA16 IFNAR1 IFNG IGF1 IGF1R IGF2 IGFBP1 IGFBP2 IGFBP3 IGFBP4 IGLON5 IHH IK IKBKB IL10 IL10RB IL12A IL13 IL17A IL17C IL17F IL18 IL18R1 IL18RAP IL1B IL1R1 IL1R2 IL1RN IL2 IL21 IL24 IL25 IL27 IL3 IL33 IL33R IL4 IL5 IL6 IL6R IL7 IL9 IMPACT INA INHA INS IRS1 IRS2 ISX ITCH ITGA5 ITGAL ITGAX ITLN1 JAK2 JUNB KCNA1 KCNA5 KCNE1 KCNH2 KCNJ1 KCNJ2 KCNK3 KCNK9 KCNQ1 KDM2B KDM6A KDM6B KDR KEAP1 KIAA0513 KIR3DL1 KL KLF2 KLHL4 KLK1 KY LAMP1 LAMP2 LAT LBP LCT LDHA LDLR LEP LGALS3 LGI1 LIN28A LOX LOXL1 LPA LPAR1 LPL LPO LRP1 LSR LTA LTA4H LTB LTC4S LTF MAG MAP2 MAP2K1 MAP2K2 MAP4 MAPK1 MAPK10 MAPK14 MAPK3 MAPK8 MAPK9 MAPKAPK3 MAPT MARK4 MB MBP MCL1 MDC1 MDK MDM2 MECOM MECP2 MED1 MEF2A MET METRNL METTL3 MFN1 MFN2 MGLL MIB1 MIF MIP MKRN1 MMACHC MMD MME MMP12 MMP2 MMP7 MMP8 MMP9 MOS MPG MPHOSPH8 MPI MPO MR1 MRPS33 MSC MSN MSRB3 MT1G MT3 MTHFR MTOR MUC5AC MUL1 MUSK MVD MVP MYC MYCN MYD88 MYH7 MYO3B MYO5B NAMPT NAV1 NBL1 NBR1 NCF1 NCOA1 NDUFA10 NEDD1 NES NFAT5 NFATC3 NFE2 NFE2L2 NFIX NFKB1 NGF NHS NLRP3 NMB NNT NOD1 NOS1 NOS2 NOS3 NOTCH3 NOX1 NOX4 NOX5 NPAS2 NPB NPPA NPR2 NPR3 NPS NPY NR1D1 NR1I2 NR2C1 NRF1 NRG1 NRGN NSF NSUN6 NTF3 NTF4 NTRK2 NTS NUCB2 OAT OGA OGT OMD OPA1 OPTN OR9A4 ORM1 OSCAR OSTN PA2G4 PAH PAK1 PAK2 PALM PAM PAPPA PARK7 PARN PARP1 PC PCNA PCSK9 PDC PDF PDGFA PDGFB PDHA1 PDK1 PECAM1 PELI1 PER1 PER2 PER3 PES1 PF4 PFN1 PGC PGF PGP PI16 PICK1 PIF1 PIGA PIK3R1 PINK1 PIP PIR PITX2 PKD2 PLA2G7 PLAUR PLCB1 PLEK PLEKHH3 PLG PLOD3 PNMT PNN PNP POC5 POLI POLL POMC POMP PON1 PORCN POSTN POU2AF1 PPARG PPARGC1A PPARGC1B PPCS PPL PPP1R15A PRDM1 PRDX1 PRDX2 PRICKLE2 PRIM1 PRKAR1A PRKN PRL PROM1 PRPF40A PRX PSAP PSAT1 PSD PSG1 PTEN PTGS2 PTH PTK2 PTS PTX3 PVR PYY RAB20 RAB39B RAC1 RAI1 RAN RAPSN RASD1 RB1 RBMS2 RBP4 RECK REL RELA RELB RELN RETN RFC1 RFLNB RGN RHD RHO RHOA RIPK2 RIPK3 RLN2 RNF115 ROBO1 ROBO3 ROCK1 ROCK2 ROMO1 RORC RPE RPL10 RPSA RTCA RUNX1 RUNX2 RYR1 RYR2 RYR3 S100A10 S100A11 S100A12 S100A8 S100A9 S100B SACS SARS2 SCAP SCD SCG3 SCUBE1 SDS SELE SELENOP SELP SEM1 SENP1 SERPINE1 SESN2 SF1 SFRP5 SFTPC SHBG SHC1 SHCBP1 SHD SHE SHF SI SIGLEC5 SIRT1 SIRT2 SIRT3 SIRT4 SIRT6 SIRT7 SLAMF1 SLC16A7 SLC18A3 SLC2A2 SLC2A4 SLC40A1 SLC45A2 SLC52A3 SLC6A4 SLC7A11 SLC9A3 SLN SMAD2 SMAD3 SMAD4 SMAD7 SMS SNCA SNX16 SOD1 SOD2 SOD3 SON SOST SOX2 SOX9 SP1 SP140 SP2 SP6 SP9 SPARC SPDL1 SPI1 SPN SPP1 SPRY1 SRC SREBF1 SREBF2 SRF SRI SRM SRR SST STAT1 STAT3 STAT5B STAT6 STC1 STIM1 STMN1 STRADA STX4 SUMO1 SYK SYNC SYNGAP1 SYP TAF1 TANK TARDBP TAT TBC1D1 TBK1 TEK TERT TES TET1 TF TFAM TFAP2A TFEB TFF3 TFPI TFRC TG TGFB1 TGFB2 TGFB3 TGFBR1 TGFBR2 THBS1 THBS4 TIMELESS TIMP1 TIMP2 TLR2 TLR4 TLR6 TLR7 TLR9 TMEM106B TNF TNFAIP3 TNFAIP8 TNFRSF11B TNFRSF17 TNFRSF1A TNFSF12 TNFSF13 TNFSF14 TNN TNNT2 TNR TOM1 TP53 TPM3 TPO TPR TPTE TRAF6 TRD TREM1 TREM2 TRH TRPC1 TRPC3 TRPC4 TRPC5 TRPC6 TRPV1 TRPV4 TSC22D3 TST TTPA TTR TUBA1A TWIST1 TXN TXNIP UBA52 UCP1 UCP2 UPF1 UTS2 VCAM1 VEGFA VEGFB VIM VIP VIT VSX2 VWF WDR59 WNK3 WNT3A WRN WT1 XBP1 YAP1 YTHDF2 ZBTB21 ZC3H12A ZNF292 ZP3

Column: DataSheet1.xlsx-Table_S2-Entity2_Name; DataSheet2.xlsx-Table_S2-Entity2_Name
Genes (1125): A1CF A2M A2ML1 AANAT ABCA1 ABCB1 ABCB4 ABCB8 ABCG1 ABL1 ABO ABR ACACA ACCS ACE ACE2 ACHE ACP2 ACP3 ACR ACSL4 ACTA1 ACTA2 ACTL6A ADA ADAM17 ADAM8 ADAMTS13 ADGRL4 ADIPOQ ADM ADO ADORA1 ADRB2 ADRB3 AFP AGER AGL AGT AGTR1 AHDC1 AHI1 AHR AHSG AIFM1 AIP AKT1 AKT2 ALB ALMS1 ALOX5AP AMH AMOT AMT ANG ANGPT1 ANGPT2 ANGPTL3 ANGPTL4 ANGPTL7 ANGPTL8 ANK3 ANKRD12 ANTXR1 AOC3 APCS APLN APLNR APOA1 APOA4 APOA5 APOB APOE APOH APOM APP APRT AR ARC ARCN1 AREG ARG1 ARNT ASH1L ASIC2 ASL ASS1 ASTL ATF3 ATF4 ATF6 ATG5 ATM ATOH1 ATP2B4 ATP5ME ATP6AP2 ATR AVP AXIN1 BACE1 BAD BAK1 BANP BAX BCL2 BDNF BECN1 BID BIRC3 BIRC5 BLM BMAL1 BMI1 BNIP3 BNIP3L BPI BRAF BSN BSX BTG3 C1GALT1 C1QTNF5 C1QTNF9B C1R C2 C3 C3orf18 C4B C4BPA C5 C8G C9 CA1 CA2 CA3 CA4 CA9 CAD CADPS CAMK1D CAMK2B CAMK2G CAMP CAPS CARTPT CASP1 CASP3 CASR CAT CAV1 CAVIN1 CAVIN2 CBL CBS CCL11 CCL18 CCL2 CCL20 CCL23 CCL24 CCL5 CCL8 CCN3 CCND1 CCND2 CCR2 CCR5 CCS CD14 CD163 CD19 CD1D CD22 CD24 CD27 CD274 CD28 CD34 CD36 CD38 CD4 CD40 CD40LG CD44 CD59 CD63 CD68 CD69 CD74 CD81 CD99 CDA CDC20 CDK2 CDKL5 CDKN1C CDKN2A CDSN CEBPB CETP CFC1 CFD CFI CFTR CGA CHAT CHGA CHI3L1 CHM CHRD CIC CKMT2 CLDN1 CLDN2 CLDN3 CLEC3B CLOCK CLTC CLU CMC2 CNNM2 CNP CNR1 CNTNAP2 COIL COL11A1 COL1A1 COL1A2 COL3A1 COL5A1 COL5A2 COL8A1 COLQ COMT COPA COPE CORT COX20 COX4I1 CP CPM CPS1 CRCP CREB1 CREBBP CRH CRHR2 CRP CRY1 CRY2 CS CSDC2 CST3 CTBS CTF1 CTLA4 CTNNB1 CTRL CTSA CTSB CTSK CTSS CUBN CUL5 CUL7 CX3CL1 CX3CR1 CXCL1 CXCL10 CXCL12 CXCL2 CXCL5 CXCL6 CXCL8 CXCR4 CYBA CYBB CYP1A1 CYP2D6 CYP2E1 CYSLTR1 CYSLTR2 DAD1 DAP DBH DBP DBT DCT DCTN1 DCX DCXR DDIT3 DGKB DMD DMPK DNASE1L3 DNMT3A DOCK7 DPH3 DRD1 DRD5 DSCC1 DSE DSP DST DUSP1 E2F1 E2F3 EBP ECD EDA EDN1 EDNRA EDNRB EEPD1 EFS EGF EGFR EGR1 EGR2 EHMT1 EIF2AK2 EIF4A3 EIF4B ELAVL1 ELF2 ELMO3 EMD ENDOG ENHO ENO3 ENTPD1 EP300 EPAS1 EPG5 EPO ERAP2 ERAS ERBB3 ERCC1 ERG ESAM ESD ESM1 ESR1 ESRRG ESS2 ETV4 F13A1 F2 F3 F7 FAAH FABP1 FABP3 FABP4 FADD FAM76B FAP FAS FASLG FBN1 FBXO11 FBXO28 FBXO4 FCER1G FCGR3A FECH FER FERMT3 FES FEV FFAR4 FGB FGF2 FGF21 FGF23 FGFR2 FGFR3 FGR FIS1 FKRP FLNC FLRT2 FLT1 FMOD FMR1 FN1 FNDC5 FOS FOSB FOXO1 FOXO3 FOXP3 FPR1 FPR2 FPR3 FSTL1 FTH1 FTL FTO FURIN FYB1 GAA GABBR1 GAL GALR1 GAN GAP43 GAPDH GAPDHS GAPVD1 GATA2 GATA3 GATA4 GATA6 GBE1 GC GCLC GDF15 GDNF GFAP GGH GHR GHRH GHRHR GHRL GIP GJA1 GK GLA GLS GML GNE GPD2 GPI GPR4 GPT GPX1 GPX4 GRIN2B GRP GSDMD GSK3B GSS GZMB H2AX H2BC8 HAVCR1 HBA1 HBA2 HBB HBD HCRT HDAC1 HDAC2 HDAC4 HDAC6 HDC HGF HGS HIF1A HIF3A HIRA HK1 HK2 HLA-A HLA-DQB1 HLA-DRB1 HMGA2 HMGB1 HMGCR HMOX1 HMOX2 HNRNPA2B1 HP HPD HPR HPSE2 HR HRAS HRC HRG HSD17B6 HSP90AA1 HSPA5 HSPB7 HTN1 HTN3 HTR2A HTR3B HTT HYAL1 HYCC1 IAPP ICAM1 ID4 IDS IER2 IFNA16 IFNAR1 IFNG IGF1 IGF1R IGF2 IGFBP1 IGFBP2 IGFBP3 IGFBP4 IGLON5 IHH IK IKBKB IL10 IL10RA IL10RB IL12A IL13 IL17A IL17C IL17F IL18 IL18R1 IL18RAP IL1B IL1R1 IL1R2 IL1RN IL2 IL21 IL24 IL25 IL27 IL3 IL33 IL33R IL37 IL4 IL5 IL6 IL6R IL7 IL9 IMPACT INA INHA INS IRS1 IRS2 ISX ITCH ITGA5 ITGAL ITGAX ITLN1 JAG1 JAK2 JUNB KCNA1 KCNA5 KCNE1 KCNH2 KCNJ1 KCNJ11 KCNJ2 KCNK3 KCNK9 KCNN3 KCNQ1 KDM2B KDM6A KDM6B KDR KEAP1 KIAA0513 KIR3DL1 KL KLF2 KLHL4 KLK1 KY L3MBTL2 LAMA2 LAMP1 LAMP2 LAT LBP LBX1 LCT LDHA LDLR LEP LEPR LGALS3 LGI1 LIN28A LMNA LMX1B LOX LOXL1 LPA LPAR1 LPL LPO LRP1 LSR LTA LTA4H LTB LTBP1 LTC4S LTF MAFB MAG MAGEL2 MAOA MAP2 MAP2K1 MAP2K2 MAP4 MAPK1 MAPK10 MAPK14 MAPK3 MAPK8 MAPK9 MAPKAPK3 MAPT MARK4 MB MBP MBTPS1 MC4R MCL1 MDC1 MDK MDM2 MECOM MECP2 MED1 MEF2A MET METRNL METTL3 MFN1 MFN2 MGA MGLL MIB1 MIF MIP MKRN1 MMACHC MMD MME MMP12 MMP2 MMP3 MMP7 MMP8 MMP9 MN1 MOS MPG MPHOSPH8 MPI MPO MR1 MRPS33 MSC MSN MSRB3 MT1G MT3 MTHFR MTOR MUC5AC MUL1 MUSK MVD MVP MYC MYCN MYD88 MYH7 MYO3B MYO5B NACA NAIP NALCN NAMPT NAV1 NBL1 NBR1 NCF1 NCOA1 NDUFA10 NEDD1 NES NF1 NFAT5 NFATC3 NFE2 NFE2L2 NFIX NFKB1 NGB NGF NHS NIPBL NLRP3 NMB NNT NOD1 NOD2 NOS1 NOS2 NOS3 NOTCH3 NOX1 NOX4 NOX5 NPAS2 NPB NPPA NPR2 NPR3 NPS NPY NR1D1 NR1I2 NR2C1 NRF1 NRG1 NRGN NSD1 NSF NSUN6 NTF3 NTF4 NTRK2 NTS NUCB2 OAT OGA OGT OLR1 OMD OMG OPA1 OPRM1 OPTN OR9A4 ORM1 OSCAR OSTN P4HTM PA2G4 PACRG PAH PAK1 PAK2 PALM PAM PAPPA PARK7 PARN PARP1 PC PCNA PCSK1 PCSK9 PDC PDF PDGFA PDGFB PDHA1 PDK1 PDPN PECAM1 PELI1 PER1 PER2 PER3 PES1 PF4 PFN1 PGC PGD PGF PGP PHOX2B PI16 PICK1 PIF1 PIGA PIK3R1 PINK1 PIP PIR PITX2 PKD2 PLA2G7 PLAUR PLCB1 PLEK PLEKHH3 PLG PLOD3 PMP22 PNMT PNN PNP POC5 POGZ POLI POLL POMC POMP PON1 PORCN POSTN POU2AF1 PPARG PPARGC1A PPARGC1B PPCS PPL PPP1R15A PRDM1 PRDX1 PRDX2 PRICKLE2 PRIM1 PRKAR1A PRKN PRL PRNP PROM1 PRPF40A PRX PSAP PSAT1 PSD PSG1 PTEN PTGER3 PTGS2 PTH PTK2 PTS PTX3 PVR PYY RAB20 RAB39B RAC1 RAI1 RAN RAPSN RASD1 RB1 RBMS2 RBP4 RECK REL RELA RELB RELN RETN RFC1 RFLNB RGN RHD RHO RHOA RIPK2 RIPK3 RLN2 RNF115 ROBO1 ROBO3 ROCK1 ROCK2 ROMO1 RORC RPE RPL10 RPSA RTCA RUNX1 RUNX2 RYR1 RYR2 RYR3 S100A10 S100A11 S100A12 S100A8 S100A9 S100B SACS SARS2 SCAP SCD SCG3 SCN5A SCT SCUBE1 SDS SELE SELENON SELENOP SELP SEM1 SENP1 SERPINE1 SESN2 SF1 SF3B4 SFN SFRP5 SFTPC SH2B1 SHANK3 SHBG SHC1 SHCBP1 SHD SHE SHF SI SIGLEC5 SIRT1 SIRT2 SIRT3 SIRT4 SIRT6 SIRT7 SLAMF1 SLC16A7 SLC18A3 SLC2A2 SLC2A4 SLC40A1 SLC45A2 SLC52A3 SLC6A4 SLC7A11 SLC9A3 SLN SMAD2 SMAD3 SMAD4 SMAD7 SMARCB1 SMCP SMN2 SMS SNCA SNX16 SOD1 SOD2 SOD3 SON SOST SOX2 SOX9 SP1 SP140 SP2 SP6 SP9 SPARC SPDL1 SPI1 SPN SPP1 SPR SPRY1 SRC SRCAP SREBF1 SREBF2 SRF SRI SRM SRR SST ST8SIA6 STAT1 STAT3 STAT5B STAT6 STC1 STIM1 STK17A STMN1 STRADA STX4 SUMO1 SYK SYNC SYNGAP1 SYP TAF1 TANK TARDBP TAT TBC1D1 TBCE TBK1 TBP TECPR2 TEF TEK TERT TES TET1 TF TFAM TFAP2A TFEB TFF3 TFPI TFRC TG TGFB1 TGFB2 TGFB3 TGFBR1 TGFBR2 THBS1 THBS4 TIMELESS TIMP1 TIMP2 TLR2 TLR4 TLR6 TLR7 TLR9 TMEM106B TMOD4 TNF TNFAIP3 TNFAIP8 TNFRSF11B TNFRSF17 TNFRSF1A TNFSF12 TNFSF13 TNFSF14 TNN TNNT2 TNR TNXB TOM1 TP53 TPH1 TPH2 TPM3 TPO TPR TPTE TRAF6 TRAF7 TRD TREM1 TREM2 TRH TRIM24 TRIO TRPC1 TRPC3 TRPC4 TRPC5 TRPC6 TRPM7 TRPV1 TRPV4 TSC22D3 TST TTPA TTR TUBA1A TWIST1 TXN TXNIP UBA52 UBE3A UCN3 UCP1 UCP2 UNC80 UPF1 UTS2 VCAM1 VCL VCP VDR VEGFA VEGFB VIM VIP VIT VSX2 VWF WDR59 WFS1 WNK3 WNT3A WRN WT1 XBP1 XK YAP1 YTHDF2 ZBTB21 ZBTB7A ZC3H12A ZC4H2 ZNF292 ZP3

Column: DataSheet1.xlsx-Table_S3-Depression_Exp; DataSheet3.xlsx-Table_S3-Depression_Exp
Genes (13): ASH1L ATF3 CAMK2B COPA GATA2 HDC LTBP1 PER3 S100A9 SFRP5 SP6 SPP1 TG

Column: DataSheet1.xlsx-Table_S3-SAS_Exp; DataSheet3.xlsx-Table_S3-SAS_Exp
Genes (144): AKT2 ALOX5AP ARC ASS1 ATM BACE1 BCL2 BRAF C3 CA3 CAMK2B CARTPT CASP1 CASP3 CAV1 CCL18 CCL5 CCR2 CCR5 CD19 CD1D CD22 CD27 CD28 CD36 CD40 CD44 CD68 CD69 CDA CLU CNR1 COL1A1 COL1A2 COL3A1 CP CPM CST3 CTF1 CTLA4 CUBN CX3CR1 CXCL6 CXCL8 CXCR4 CYBB DCTN1 DMD DSE EGFR EGR2 ENTPD1 ERCC1 ESR1 FLT1 GABBR1 GAN GATA3 GC GCLC GJA1 GLS GNE GSK3B HBA1 HBA2 HGS HK1 HMGCR HMOX1 HR HRAS IDS IFNG IGF1 IGFBP4 IL12A IL1R2 IL33 IL7 ITGAL KLF2 LAMP1 LAT LOX LPAR1 LTB LTF MAP2 MAP4 MAPT MARK4 MECOM MYC NAV1 NCF1 NFE2L2 NGB NOD2 NOS1 NOX1 NTF3 OGT PGC PITX2 PLA2G7 PNP PRICKLE2 PTGER3 RASD1 RYR3 S100B SERPINE1 SFN SLAMF1 SLC7A11 SMAD3 SMAD4 SMS SOD2 SOX9 STAT5B TBC1D1 TET1 TFPI TIMP2 TLR2 TLR4 TLR6 TLR7 TLR9 TMEM106B TNF TNFRSF17 TNFSF13 TNXB TP53 TREM1 TXN TXNIP UTS2 VCAM1 VEGFB VIM

Column: DataSheet1.xlsx-Table_S3-Depression_LDM; DataSheet3.xlsx-Table_S3-Depression_LDM
Genes (239): A2M AANAT ABCA1 ABHD6 ACE ACSS2 ADARB1 ADH1C ADIPOR1 ADRA2C AGER AGO2 AKR1C1 AKT3 ALAD ARG1 ASPNAT ATG5 ATP1A1 ATP7B ATR AVP B2M BMP7 BRCA1 CA13 CASP1 CASP3 CCL1 CCL13 CCL17 CCL2 CCL22 CD27 CD86 CDK5 CHGA CHM CHRNA3 CLDN1 CLOCK CRHBP CRHR1 CRYAB CSF1 CTNND2 CTRL CX3CR1 CYP2C19 DAB1 DBH DIO1 DRD1 DUSP1 DVL1 DYRK1A EEF2 EGR1 EGR2 EN1 EPHA4 ERBB4 ESR1 EZH2 FAT1 FGF9 FGFR3 FKBP4 FKBP5 FMO3 FOXG1 FOXP3 FSHR GABRA2 GABRB2 GALR2 GBA1 GCLC GFAP GHRL GLI1 GLS GPBAR1 GPER1 GPM6A GPX4 GRIN1 GRM3 GRM5 GSDMD GSK3B HCAR2 HCN4 HDAC1 HDAC2 HGS HIPK2 HMBS HMGB1 HMOX1 HOMER1 HP1BP3 HRH1 HSD11B1 HSD11B2 HTR1B HTR2B IDO1 IFT88 IHH IL17A IL17F IL18 IRF8 ITGB1 ITPR2 KALRN KCNE1 KCNQ3 KLF9 KLK8 L3MBTL2 LCAT LEF1 LSS MAGI1 MAOA MAP4K4 MAPK1 MAPK14 MAPK3 MAPK8 MC4R MCM2 MIF MKI67 MLKL MMACHC MME MMP8 MORC1 MPL MRC1 MSC MTNR1A MTNR1B MYD88 NCS1 NF2 NFE2L2 NLGN2 NLRP1 NOD2 NOS3 NPY1R NPY2R NR3C1 NTRK1 OTP OXR1 OXTR PCK1 PDE4B PDGFRB PDLIM5 PEG3 PENK PER3 PI3 PIP4K2A PNN PNOC POLG PPP2R2B PRKCB PRKN PRNP PSAP PSD PTEN PTGS2 PTH2R RAB3A RBFOX1 RBMS3 RD3 REL RGS2 RHOA SAA1 SAT1 SFN SHD SIM1 SIRT2 SIRT3 SKP2 SLC22A2 SLC22A4 SLC29A4 SLCO3A1 SLN SMPD1 SNCA SOCS3 SOD2 SORCS2 SSTR4 STAT1 STAT3 STAT6 SV2A SYT1 TAAR1 TDO2 TET1 TET2 TFAM TFF3 TG TNFAIP3 TNFRSF1A TNXB TOLLIP TP53 TPO TRAF6 TRD TREM2 TRPA1 TRPC4 TRPV1 TRPV4 TST TTC9B TWNK ULK1 VEGFC VWF

Column: DataSheet1.xlsx-Table_S3-SAS_LDM; DataSheet3.xlsx-Table_S3-SAS_LDM
Genes (69): A2ML1 ACR AHR BECN1 BNIP3 CCL5 CD59 CDSN CFD CHAT CHI3L1 CS CXCL1 CXCL8 DMD DST ECD EGFR EPO ERAS ESM1 FEV FOXP3 GC GDNF GHRH GIP GJA1 GLS GPI GPX4 HIF1A HYCC1 ICAM1 KY LAT LEPR LGALS3 LTB MAPT MC4R MIF MMP2 MMP9 MVD NALCN NHS NOS1 OAT PNP PON1 PRL PTS PTX3 RAI1 RFLNB RYR1 RYR2 RYR3 SACS SI SIRT1 SOD2 SYP TPTE TRPC3 TRPC5 VCAM1 WNK3
